Paper: PMC7520596
Source: Rummagene, which extracts columns of genes from supplementary tables. Genes are given as human symbols even where the study used another organism, and not in the table's order.

Column: enm-2020-302.nxml--WDR_protein
Caption: **Table 3**  List of WDR Proteins Associated with Endocrine DisordersTBL1XWDR11AHI1WDPCPHypogonadism in malesDMXL2AAAS
Genes (6): DMXL2 AHI1 WDPCP AAAS WDR11 TBL1X
